Paper: PMC13543304
Source: Rummagene, which extracts columns of genes from supplementary tables. Genes are given as human symbols even where the study used another organism, and not in the table's order.

Column: v1.xml-TABLE_3-Genes
Genes (13): MT-CO1 MT-ND1 MT-ND3 MT-CO3 MT-CO2 MT-ND5 MT-ND4L MT-ATP8 MT-CYB MT-ND4 MT-ATP6 MT-ND2 MT-ND6
